Paper: PMC8982315
Source: Rummagene, which extracts columns of genes from supplementary tables. Genes are given as human symbols even where the study used another organism, and not in the table's order.

Column: CTM2-12-e793-s001.xls-Table_S5-Unnamed_3
Caption: .0001; hazard ratio [HR] 8.40, 95% confidence interval [CI] = 3.52–20.05 (Figure 2A, Table **S2**)  Supporting Information  Click here for additional data file
Genes (734): DSG1 ALPK3 QRICH2 SOWAHB WDR33 CREBBP KLHL17 ERGIC3 TENM4 NR3C1 TIE1 SEMA4F PKHD1 ADARB2 VPS39 HAPLN1 ZNF606 AP5B1 MYL9 PDGFRB DAW1 CNTN4 CHRNA1 OTC AMN TMCO4 XRCC1 GJC2 CHTF18 PLEKHG3 PACSIN2 FPR1 FBXL14 AADACL4 ACAA1 SEMA3A BRCA2 NEBL ZFHX4 NWD2 ANKS1B TACC2 RYR1 BPIFB4 ERBB4 MYO1D GK2 OR51B5 KCNA10 M1AP EML1 FEN1 TMC7 SPHKAP METTL25B KPNB1 ATP4A PSMC3 TSNAXIP1 EDNRA BRD9 SLC10A2 BNC2 DHX34 PISD CEMIP2 ZNF148 SPACA3 ROBO2 NELL1 EGR4 CFH STAT1 GJB4 TSC1 PLEKHG2 NYAP2 EPHB2 ISG20L2 LRRCC1 KDM6A RAD51 NFATC3 CASP8 GCSAM VPS37B SLITRK6 CLNK AQP6 UGGT2 PRKCG SLC25A53 NTRK3 TDRD5 EWSR1 OTX2 ZNF430 SLC15A1 UBP1 HOXA3 OR2G6 FLT1 PAGE1 MTOR CDK4 MYO15A HCFC1 DOCK9 CNTNAP4 HSD3B2 GIMAP6 RAP1GAP2 PDGFRA JHY SLC25A18 KMT2D CNOT6 PTPRD RPH3A JAK1 TOP3B CHRNA5 PALD1 GRIN2B METTL25 VCL AXL OFD1 RARB BICD1 BCL6 TMEM151A KCNU1 NFIL3 LMX1A WDR6 PACS1 DRC1 PAK5 AR PTPN12 DYNLRB1 HEATR5B OR1G1 TMPRSS13 NOTCH2 LMAN1L CHRNA4 DISP3 MECOM FANCD2 GLI1 FCRL5 PARP4 RCVRN OR2B11 ZC3H10 GAS2 ADAM33 TMEM100 ZNF737 TROAP MROH5 DNAH17 CLPP NPC2 ABHD4 DNAI2 PLXNB3 NLRP12 MARK2 RREB1 EVPL DMXL2 NECAB1 ITGA2B KBTBD4 GPRIN3 RNF31 ARFIP1 HNRNPF ELF3 LARS1 SPATA6 PSKH2 BAP1 TTN STXBP1 AXIN1 SPATA31D1 OR4X1 CHAF1A ARID1B TRPM3 SLC45A4 SHE SMG7 MLLT10 PREX2 TP53 ZNF687 ADAM21 GPRC6A GFI1B NOTCH1 IGDCC4 DDI1 PLXNA2 OR5A2 COL12A1 RAI1 RAD51B MGAT5 BPIFB3 PODXL2 ARID1A GHR EVC XRCC3 NLRP5 DSE GRIA1 VIRMA DNAH11 PLA2R1 MAP3K6 FCGR3A GLI3 SYNE2 RHEB FSTL5 KRT32 ITGA3 PRKD1 ADGRL3 NEUROG1 ZNF33A TOR1AIP2 TSC2 MYO18B RD3L TAF1 PTAFR BRIP1 PRMT2IP HOXB2 ITGA2 USP19 GPR179 SDR9C7 ABL1 FUT6 SETDB2 FLNA TIMMDC1 GABRA4 PCDHGC4 UNC80 EXT1 SLC4A1 CNKSR2 EPHA3 H1-5 P2RX5 PHOX2B FANCM POLL SLC26A4 MED12 ALK TUBE1 CARMIL3 PROX1 SFRP4 CUL9 DEPDC5 PSMB1 PRPS1L1 HNF4A CDHR1 H2AC15 CFLAR DPP10 COL6A2 LDLRAP1 IKZF1 UNC13B MOGAT2 ASAP2 VEZT PLXNA4 RASGRP2 CRYBB1 GABRE TSHZ3 FNDC1 WDR49 OR6Y1 CTNNB1 DYNC1H1 TET2 CDH23 NAAA ARNT2 ITPR2 CTTNBP2 NUDT2 LMNB2 OBSCN TCF25 FLG2 SPTA1 DGKI LEP CACNA2D4 ATP1A1 RNF121 CBR3 PARP12 VEZF1 ERN2 FRYL THAP5 ZNF880 LCT TEX2 TGFB1I1 ALOX12B SF1 GRIP1 BCL2L10 CXCR2 STK32B SEMA3G NHSL2 SIDT2 LRTM3 SMC1A DIS3 ERG SLC6A1 SREBF1 ZNF616 PDPK1 BCL2L11 ARHGAP10 APOBEC3F PCDH15 ST6GALNAC5 ANKRD11 AKAP11 ARHGAP39 ZNF217 GPR119 MMS22L APC UNC5D SLCO4C1 LRP1 SORCS2 ATP8B2 TSC22D1 NES SLIT3 INF2 CHRDL1 CACNA1A RALGAPB CTNND2 CUBN FLT4 HNF1A UBR4 CNTNAP5 SMG8 EPHX3 VAV3 ATR HMCN1 MAP7D3 UBQLNL DSP RPE65 HDC GPR78 MAGEA11 DCDC2 RGR LAMA3 DSCAM NFATC1 DIAPH1 HEATR1 CHD1L HCK TRH CASR H3C4 B3GALT1 BPIFB1 PSMC4 FRS2 ALB ARK2C MALSU1 IRF2 ABCD1 RPS6KA3 PREX1 CELF4 EPHA7 SPATA32 NLRP3 OGFOD3 PTDSS2 DHTKD1 VEGFA WNK1 WDR19 CEP170 LEMD2 PLPP2 FCGR3B ERCC3 GPR101 NEURL4 PLA2G4F BAZ1B MFSD2B DMRT2 ZCCHC7 CENPF MRPL37 NIPBL CARNS1 ZBTB8B MAP3K12 NOLC1 RDH8 EYA3 PHRF1 NRG1 KRT33A PTPN14 BRAF EEF1D BICD2 PSG6 ANK2 USP6 UAP1 AKAP9 OR4X2 CSRNP2 TRRAP KIFC2 TMEM132C NLRP9 TRIM66 SERPINA6 ANGPT1 ATM GRIN2A KCNF1 PPP1R1B ACAN GPNMB GLRB SULF2 INSYN2B SLC25A27 ADIPOQ PRDM14 IYD GPR142 AATF TANC2 TRIM46 FOXH1 MEGF8 PLEKHG4B PTPRT SLX9 KIT REST SMARCA4 TNC CNTNAP1 TKTL2 MAMDC4 NRAS EHBP1L1 SYNE1 SDHB SOX5 UGT3A2 MARCHF7 PDP1 OR2G2 NIBAN3 KRTAP19-7 SPPL2C CD1E MYBL2 CLMN ERCC6L TARDBP MUC19 FRMD3 LRRC66 MED13L DNAJC18 L1TD1 OAS2 SMAD4 PLEKHG1 ADGRB3 SF3B1 PMM1 SENP8 NLRP8 ZNF235 FANCE FAT3 RAD51D MAGEC2 CYP4X1 MRTFB OR2M7 URGCP APCDD1 FOXA2 MUC3A PIK3CG BCAP31 EDA2R FCHSD2 SYCP1 FGA DNAH5 UBR5 SNX16 FBXL3 AURKB NTNG1 FHIP1A ITGAM SLC23A2 AGRN G6PC1 PFKM DACH1 SPINK5 NEDD9 PPP2R1A NLGN1 CSKMT ZNF532 MGA NCOA6 PNLIP ZSCAN1 NLRP10 TGFBI EPHB6 SNX27 RGS16 DPEP1 GRIN1 ZNF174 ANKRD33 EIF2AK3 HS3ST1 ST18 ZDBF2 ARSD CEP97 TARBP1 LCOR ORM1 LUZP2 RFX5 TLE3 TSKU ZNF248 TOGARAM2 PRR19 ADAP2 LRRC4B CSMD1 KLF5 SART1 NOX3 CHMP7 HGF E2F7 LHX8 PCDHGC5 CLEC4G CIC VEGFC KLRC4-KLRK1 STARD9 GSK3B ADH6 KEAP1 DNASE2 KIDINS220 SCN11A ZP4 ROS1 PANK4 L3MBTL2 CASP14 MAP3K13 CACNA1E CRISPLD1 ZNF34 CTCF TPR OR6C76 TIPARP ORC1 SEPTIN9 DMXL1 HBG1 ZDHHC19 VGLL1 PCNX3 DAPK1 DICER1 DLEU7 EPHB1 NLRP1 FN3K EML4 PAPPA2 ADAMTS18 LYZL4 EVC2 RHPN2 BIN2 GALNT15 CDK12 ETNPPL KIF26B TRIM67 PAXBP1 ITK KALRN GPC3 HRNR PTPRC HOOK2 PRKD2 DUSP6 SPIRE2 NT5DC3 ATOH8 MYO19 SMARCAL1 LRP1B ZMAT1 ZFAND2A RBL2 ROBO1 MEN1 AMFR ISLR2 RIMS1 ACCSL RYR2 C5 KCTD15 ZNF521 USP8 PDE10A RBM10 EYS ARID2 ACVR2A WASHC5 RB1 CCT2 CD19 HOOK3 MACROD1 SLC7A9 ROPN1L USP49 DGKK PIAS2 TNR RTEL1 EEF2 CA5A CDKN1B PEG3 SETD2 LIPT1 ATP1A3 FER1L6 KMT2B RPUSD1 COLGALT2 TGFB2 ASXL1 SQSTM1 DNAH2 SMYD3 TRPM6 NR2F2 SLX4 PROSER3 LGR6 ESR1 CCNB3 ATP9B SOX18 KMT2A FASN ADAMTS4 CBLL1 OR4M1 DAB2 DCLK2 INSYN2A GPR156 CLTC C10orf71 MINAR1 CCIN INSRR RIF1
